Paper: PMC12308412
Gene lists read by software from the paper's tables and supplementary files (Rummagene). Names were converted to human gene symbols, whatever the organism studied; row order is not kept.

Column: au5c00535_si_002.xlsx-Table_S3-Unnamed_1
Genes (1432): PPP1R13L POLDIP2 IFT22 SRSF3 MED15 NIF3L1 PTRHD1 COMMD9 ZC3H8 FUS ATF2 LAMTOR2 UBQLN1 PSMB3 RETSAT RTCA UBE2C AGPS FXR1 PDCD4 MRM3 STX12 RANGRF GCDH COPE LSM3 DPH6 PXN SUCLG2 EIF2AK2 POLD2 RPL27A NRBF2 DDX39A SPATS2L DNAH5 SAMM50 TXNDC17 APOM YRDC ATP6AP2 PNKD AIFM1 H1-2 CDKN2A U2AF1 PBX1 AKT1S1 RALA RBM27 MTIF3 MCAM TSSC4 PA2G4 RBM34 ATXN7L3 RBM39 ATP5F1A TWF2 SEPTIN11 PLA2G12A CDC42EP1 MAP2K3 CCDC158 CLTA ZMYM2 AFG3L2 CBX1 VRK1 DHX15 MED29 ADISSP CPS1 UBL4A SF1 DAGLB RCCD1 SAPCD2 DYNLRB1 PSMB9 LAMTOR5 VPS4A MED30 NOL4L MIER1 GMFB MTCH2 CD44 UMAD1 CDC42 SMC3 COA7 PUS1 TXLNA CENPB ATP5MG KANK4 PRCP TRABD PPP6R3 MTPAP NXN SRXN1 PRKAA1 MCCC2 SGTA ENO1 KLC4 MRPL23 TOR3A BAG1 ADA MZT2A ITPR1 NR2C2 CLTC TRIAP1 PTBP2 NAP1L4 KLC1 MRPL20 TMEM259 SUPT16H DPH5 RPS2 HK1 TBCD ACAA2 UBAP1 SLC25A10 SRSF9 RAB14 TAOK1 ISCA1 RHOT1 BOD1 CDCA2 RAP1B SNX12 RPS15A H3-7 TROAP PRDX2 CHMP4A NHP2 NSF TNRC6A ACBD6 C12orf43 LANCL1 RXRB DDAH1 PCBP2 H2BC18 USP3 SFXN1 TMEM11 ITGA3 INO80C XPO4 OFD1 USF1 TRMT2A STX6 PAPSS1 UBL7 HSPB1 A1BG ABL2 EXOC4 CNN2 CCT2 DNAJC24 HEBP1 RPL7A XTBD1 LPCAT1 CDKAL1 PPP1R12A NDRG1 STXBP3 SURF1 RRP15 SQSTM1 UCHL3 ADGRE5 MAFK EEF1D ARK2N SNF8 DDX17 PAFAH1B2 NAF1 RPS12 TXNDC15 CMBL TCERG1 TOB1 OR5AC2 RILP SKIC3 COX7A2 H2BC21 PCYT1A PSPH DNAJC9 VASN GALE IGF1R UBA6 PPM1G OTUD5 NDUFAB1 SLC25A4 BCAR1 KLF13 FAHD2A RPL7L1 GON7 SYAP1 RPN2 SCRN3 CSNK1D UQCRC1 YAP1 CASP3 AIF1L MTPN MITD1 UBE2H PLCD3 TMED1 MRPL15 ITCH ANKRD49 SF3B2 PPME1 TSC22D4 MEPCE RPL38 ERO1A BAIAP2 ZRANB2 MEMO1 CHAF1A LSS LRRCC1 BCL7B NCKAP1 SNCA CCDC50 PSMD13 GPN3 RPLP0 RPS18 CCDC124 CCT4 MPST YWHAB HDHD3 CXXC1 PPIB RLIG1 MTX1 SLC25A13 LIMA1 EIF4A1 CCDC185 ZPR1 MRPS14 CRLF3 RHOA NFKB1 TRUB1 COMMD3 CENPH LIMS1 AK1 NUCLEOLIN HSD17B4 PITRM1 NIT2 CUL5 ETFB EMC7 TIPIN NUTF2 DLGAP5 SEPTIN10 DOHH CDCA4 POLG2 PCBD1 CDC34 ADGRA3 ECHDC1 PARK7 CTPS2 ODR4 PGD PHACTR4 DYNC2I2 DCAF13 CKAP5 C2CD2 MRPL38 SERBP1 FAM133B PPP3CA SIVA1 XRN2 LPIN3 NUP155 KCTD1 PFDN1 RPL30 EBNA1BP2 EIF4EBP2 SLC2A3 RPL10 TWF1 MED20 SOD1 MEF2D MECP2 CLIP2 MDN1 SERPINB5 DNAJC8 TPM2 RPL23 ADAM15 PYM1 TCP11L1 M6PR SF3B5 ALDH16A1 GFM1 DDA1 MRPS34 RPS26 LMAN2L INIP SNRPF CENPV CZIB NPM1 PRIM2 ATOX1 LSM8 LTV1 ARMCX4 DUS2 PRUNE2 GPALPP1 SNAPIN KLHL15 PYCR2 ZYX EIF3J FLAD1 FH VPS4B RPL23A ABCD3 EIF4B TBCA PSMD2 NEDD8 DBR1 NHERF2 ZBTB7B TMED7 SCFD1 ANP32A SLC7A5 PRPF38B PTGES2 NHSL1 ECH1 GLS MIER3 CCT8 GYG1 GPRIN1 RCC2 HTATSF1 UBAP2L MRPS21 F5 FAM50A IDH2 SNX2 CNOT9 HLA-C PPP1R35 RUVBL2 NDUFS1 NUFIP2 ANXA4 TFRC EEF1B2 FAR1 RMDN1 GEMIN6 ATP6V0C RNF7 TPM4 HP1BP3 KIAA1143 GFER MED11 AAGAB AVEN PACSIN2 SPAG5 SETDB1 XIAP NCBP3 AKAP8 MBLAC2 TNFRSF21 SRA1 ETF1 SNRNP27 GLT8D1 CAST CDK4 VDAC1 FAM234B MTARC1 CARM1 CALU MKRN1 SRSF5 TCOF1 CD2AP RANGAP1 HADH GPBP1L1 DCPH1 MTRF1L NMRAL1 TPRN ACP1 YTHDF2 SEC31A ARL2BP SCAF1 TFE3 SLC35A4 TFAP2A GLRX MAK16 HDHD2 RPL6 STXBP1 RPS11 SH3BP5 CIAO2B MRPL30 NDUFS2 MRPL55 CSPG4 METTL1 RCN1 GID8 DENND4C RPE UNC80 PHLDB2 NFIB TCEAL1 ASXL2 DAB2 RPN1 RPL13 TSG101 SH3GLB2 ZBTB35 SBDS CSNK2A2 SCRN1 DDX47 FERMT2 CAT SRP68 IFT46 DUT RAP1GDS1 TMEM109 TMEM65 QRSL1 TPM3 BIRC5 LNPEP SERPINH1 NDRG3 MYL6 RPL39 CMC2 GNAS PMM2 GLO1 H2AC20 ABRAXAS2 CAPRIN1 ETFA NDUFV1 RABL3 DDOST QKI NDC80 UCKL1 CENPX CHD8 MTCL2 ERLIN2 UBXN6 UGDH DAD1 VASP ITPA SSRP1 MED8 TOR1AIP1 GALK1 YWHAQ STRN RO60 PML RPL17 UBE2L3 GLCCI1 PPP1R18 AK4 CUX1 ELP5 CTPS1 PRPS2 RPL9 DCTN6 ATG3 RPS13 OPLAH CSE1L ARHGAP17 H2AZ2 AKAP12 RINT1 TRAP1 STAM PPP6R1 ATP5MK FSTL3 OCIAD2 POGLUT1 PDCD6 FAM53C DFFA PSMA7 RPAP3 LRPAP1 MACROH2A1 DLST DDRGK1 MCM5 LGALS1 USP13 OLA1 ACOT13 NAP1L1 CDC42EP4 HARS1 PAIP1 PHB2 FBXO2 MCM2 SRSF8 SH2D4A HPDL RBM3 BLTP3A CDC42EP3 VAMP3 RWDD4 FADD RAB11FIP1 SLC25A19 DBN1 CBFB OGFOD2 PPA2 KIF23 THTPA TBL1XR1 ANKRD54 C12orf57 B3GAT3 TPBG PLAUR RFWD3 HACL2 PPP3R1 PFN2 PSME1 NCOA5 CBX3 AARSD1 EXOC6B RPL31 ZFAND6 TMEM126A NLE1 PLIN4 CKMT1B CISD1 MRPL9 ECI1 LCLAT1 GNPNAT1 SMNDC1 PPP1R9B COMMD2 ST3GAL4 GPS1 HS2ST1 WDR11 ACSL3 COX7A2L CCDC9 RPS3 SAMHD1 ADI1 DHRS11 EIF2B3 BICC1 ATP2A2 NUDT3 RABGGTB BACC1 STX7 GRK5 MTX2 H1-5 IQGAP1 TAP1 AGMAT TRIM27 ENAH OGFRL1 DDX59 TJP1 PRSS21 MRPS18B SREK1IP1 GTF2F2 PTGES CHD1L FTSJ1 SLC25A24 DAP3 AP1B1 AKAP10 HNRNPAB URGCP COA5 PALM OSBPL1A HLA-A OSTF1 RFC3 SET RABIF DDX31 RAB27A DPYSL2 GSKIP PFDN4 ASNSD1 EEF1A1 GLMP WDR73 NDUFA10 CNKSR1 ANXA7 SEC24B KIN TPD52L2 SDHA CLPX ACO2 WDR18 TMEM43 VCL SNX27 KTN1 POLDIP3 FIP1L1 MRPS33 JUNB PAPPA ARPIN STX4 KRT15 TSLIG1 CAMK2D UBE2Z CTSL LONP1 MESD SFPQ PRDX3 MED22 ZNF468 IARS1 CTBP1 UBA1 H4C9 BET1L MRPS23 TMOD1 CMPK1 RAB11B NYAP1 RPL21 EIF4G2 GNAI2 VSIG10 HSP90AB1 GIGYF2 IGBP1 REPS2 TBC1D23 MGST1 EIF4A2 DNAH10 MRPS22 DCTPP1 PAH FREM2 RBMX PAWR RPL26 DHRS4 MRPL37 FOXK2 PAIP2 NDUFA9 LZTFL1 UBR7 KPNA4 KRI1 PLOD2 IPO5 TUBB6 LUC7L2 GNL1 NPC2 TPM1 MISP RNF123 SLC25A22 MT-CO2 RASSF1 LOC102724023 TATDN2 WDR36 PELP1 PMPCA PTP4A1 TNRC6B PTTG1 ERCC6L SDR39U1 NUMB EMC6 TNPO3 NFAT5 HGH1 LONP2 CCDC97 FAM76B SFN ANTXR1 LIN52 MPDU1 PYGL MRFAP1 MOB4 LSM2 DLG3 MAPK14 CNTLN STIP1 NOPCHAP1 PSPC1 ANXA2 RAET1E GABARAPL2 PPM1B DDX5 MYG1 RRP12 DHCR24 LIMK1 U2AF2 SUCLA2 SNRPD2 DIABLO PRAF2 PSMD10 METTL13 GSDMD CENPT HSPBP1 ACAT1 SEPTIN7 MAP1LC3B SEC62 SPIN1 EMC1 SPINDOC DDAH2 ACADM ALDH5A1 CUTA SETD7 SLCO3A1 PGLS HADHB ITGA5 LASP1 SMARCA5 RAN TXN NIT1 TRIM21 CBX5 IK SRSF1 CHTF8 MPHOSPH6 SLC25A3 MT2A STX3 ASPH GAPDH CYB5R3 CDCA8 PTGES3 RSRC1 TPT1 EIF1B CAP2 ANKRD50 UQCC6 LTA4H MICU2 CHTF18 PBDC1 SS18L1 HELLS SAMD11 NDUFS3 RPS9 PRCC MPZL1 HNRNPF DCBLD2 RPS14 CTSA FADS1 RIF1 RNF187 EIF1 DNAJC3 SH3GL1 KRT18 PLCL2 PSME3IP1 PLD3 LRRFIP1 PCNA CFL2 ZFR NPTX1 MCM7 FKBP2 RAB2A RAB18 ZNRF2 NAA50 LACTB2 ITIH2 UBE2A SUMO4 ARHGAP1 TERF2IP HNMT IFNGR1 RAB33B MAP7D3 SNX15 ATP1A1 GET3 ATP6V1C1 PPIA SARNP RBBP7 HDAC4 PPP2CB MLEC MRPS7 SRBD1 MDC1 SNRPB ANKRD13A COL18A1 MPG MRPS26 WDR91 R3HDM1 TACC1 COG7 COL16A1 BAG2 FLG2 HAUS7 SEZ6L2 SARS2 BCAS2 BTF3 RAC1 EXOSC4 PPP5C TMPO C1orf52 RPSA CCT3 ZNF384 LDHB PMVK RANBP1 CNOT1 VBP1 TXN2 UBE3C HABP4 CLIP1 SACM1L RCOR3 CEP55 DNAAF5 RP9 CRYZL1 SPTAN1 TYMP STMN1 GAGE4 MTAP TIAL1 E2F4 POLG RAB7A PSAT1 NHERF1 LEO1 SUN1 RAB8A PDE4DIP TUT1 PNISR CD276 FKBP3 MRM1 NDUFS8 MRPL32 UTP20 IL18 CPT1A RPS6 MAP4 PSMD7 TACC2 ZC3HC1 EEF1G ISY1 BICD2 GLE1 TMX2 GCN1 EFTUD2 PREX2 ACTR10 LUC7L3 RBPMS BOD1L1 XRCC6 SNTB2 LARS1 CDK1 ERGIC1 SLC25A6 PSMD5 CDCA5 RAB1B PSMD3 TEX10 RBBP4 KEAP1 TPD52 SMAP2 FSCN1 RNF41 NCCRP1 RAB34 PRDX4 HNRNPD ATRIP PSMC3IP SULT1A3 POLR2C AKAP1 MINPP1 ALDH2 AP1M1 AGAP3 APOO AP3B1 CIAPIN1 DENR TUBE1 GPKOW VPS45 HNRNPLL MIEN1 SPRYD7 PPFIBP1 ITM2B SMAD2 ANP32B ORC6 MTHFD1L AP1G1 MRPL45 S100A4 NCBP1 PSMD9 TOP1 TMED10 MED4 TAGLN2 MACIR PSMB6 NTPCR PPIE NUBP2 FKBP5 CAMK2G BCLAF1 HCFC1 ZZEF1 MED28 C1orf35 AASDHPPT KLC2 TSN TGFB1 DDX6 NFS1 ANKFY1 SCAF11 GPX4 UBXN7 ENSA NEU1 SLC25A5 RUVBL1 DDX46 SCCPDH ACD API5 CHMP4B RDH11 POLR2K ZNF148 SAR1B FOXO3 DHX30 SH3GL2 SIL1 TSR2 SCAMP3 ERC1 TOP2B FUBP1 SYNJ1 CDC42SE1 SCOC IRF2BPL DNPH1 CCDC12 COQ6 PAXX LDOC1 PTPRJ ATP5MF CDV3 BABAM2 HSD17B7 METAP2 LRPPRC PGAM5 IREB2 PPIP5K2 CRIM1 TRIM56 DARS1 NUP205 PDCD5 HNRNPA0 VAPB USP14 RPL10A MRPS25 DHPS PSMG1 LUZP1 EPS15L1 CDA GINS3 ALDOC PPIC ALPG TNPO1 ARPC4 CUEDC1 TNS3 PLA2G15 RANBP6 LIN7C AGPAT1 ANKRD39 SYF2 NDUFAF3 RPL11 ECHS1 RPP38 PEX1 NNT COPS6 UCK2 SUCLG1 UGP2 DPP3 ENTR1 TIMMDC1 GADD45GIP1 CALM3 KIF21B COPS5 IWS1 KRT81 HMGN5 NAPA SPCS3 GEMIN2 WARS1 MRPL48 PDLIM1 NOTCH2 GYS1 PFDN6 NDUFB3 RPL13A GRPEL2 LAMC1 PHPT1 HDAC6 HNRNPDL AXL NCLN RHOG GBA1 CRTAP CDKN1C PDE3A SFSWAP TTC4 PLXNA2 MRPL22 AMFR CCT6A GOLGA2 RBM10 YME1L1 GINS4 SRPK1 C1orf122 FARSB SNW1 PMEPA1 PSMA6 DDX18 COXFA4 PMF1 FN3KRP ACOT8 NIPSNAP2 PODXL TNFRSF10D RSU1 IRF2 ANP32E ABCG2 ARMC10 LDHA SKIC8 CCDC102A SSNA1 ERH EIF2B2 AHCYL1 RPRD1A TMCO1 RALY ITGA1 DYM TPPP GTF2E1 VAT1 RNF138 MT1E SRI GCA RDH13 GNAI3 AK2 VAC14 SRSF4 DNAJC10 SKP1 RAB3A CSTF2T ECE1 PSMB8 BRK1 RPL28 TSC22D1 ESF1 TAF6 CDC6 BRD8 TRMT5 IDH3G DCPS BID MON2 VPS37A GULP1 MIX23 LRRC45 SYNGR2 U2SURP AGA ARHGAP10 ABHD10 BTF3L4 BAG3 ECSIT TMEM87B NOB1 CNN3 PNN CDC26 PSME3 NSMCE3 KCTD20 APOOL UTP4 TUBA4A SLC44A1 S100P SLC12A6 RAB23 SAR1A RNF113A UBL5 DDX56 MRPL19 NFYA TNFAIP3 RPL22 PDP1 BIN1 THNSL1 DBI ABCD1 CLNS1A AMD1 EIF3B SAFB2 ACAD9 RPL4 CHD6 RPS16 GRHPR GPATCH2 ECPAS ACTL6A GNS NECTIN2 DDI2 PRDX6 BCL10 DPY30 C9orf78 H2AC21 PSMD14 R3HCC1L CDR2L SEC22B PRKACA HSBP1 VDAC2 HEXIM1 VPS35 PNPO APMAP RNF40 FOLR1 ATP6V1F COMMD8 POLR3A CYRIB SUMO1 MIB1 ARF3 FNDC3B RAB5C IARS2 DNAJB6 GEMIN4 SNX8 UQCRQ LSM6 MYL12A EIF2S1 MRPL39 RPA1 GNAI1 PALM2AKAP2 MDH1 HPS6 EEF2 ME3 KRT77 SUN2 PAFAH1B1 LAMTOR3 RPLP2 CDAN1 CPT2 PPP1R14B JDP2 TAPBP MRPL3 CS PROCR RPS3A EPHB4 C11orf98 NPM3 SELENOM ATP5PO PFDN2 NUCKS1 KIAA2013 NELFE SH3BGRL3 ISOC2 ITSN2 ALDOA UQCRC2 PEBP1 MRPL44 ADPGK CTSD CIC UTP18 ATP6V1E1 RPS8 CLTB GNB1 ATP6V1A ECT2 PLIN3 MRE11 PPP1CA CDC27 VPS8 NDUFA6 ZNF143 PDIA4 ICOSLG LSM12 ACP2 DNAJC21 FNBP1 MTA3 CALD1 C5orf22 SSR4 BST2 STAG1 TUFM SART3 VTI1B RPL7 COQ5 PDAP1 TMTC3 EXOSC10 EI24 IBTK CARHSP1 GRWD1 RPL14 UBE2R2 QRICH1 PPP1R12C

Column: au5c00535_si_002.xlsx-Table_S4-Unnamed_1
Genes (1798): NSF NIT2 TOR3A ZMYM2 M6PR COPB1 CDCA8 MAGEA1 PSME3 NXT1 ACTR10 MAT2B FADS1 PTGES WSCD2 AGK MYL9 FDPS BOD1L1 EPS15L1 XTBD1 IPO7 MARCKSL1 SHMT2 CEP131 CDKN1C UGDH RRP12 SEC22B CUL5 USP7 SLC25A5 PPFIBP1 CPLX1 EPHB4 HDHD3 PSME3IP1 RPN1 ACTR8 MTX2 MSTO1 C1orf52 GTF2H5 CSNK1A1 OTUD6B IQGAP2 PDHB DPY30 GRK5 TIAL1 ERGIC1 RABL3 HYPK OLA1 ZNF496 PSMG1 NFIB TBCD HMGN5 ARHGAP17 PYCR2 GANAB PCBP3 DDX39B DDX47 NANP ABCB10 MAGOH COX5B LONP2 URM1 PRC1 PPFIA1 NUP93 DTWD1 ATRIP YARS2 GORAB R3HCC1L CBX1 GLS EIF2B2 MYO19 PFN1 REPS2 CCT7 GOSR2 PFDN6 CENPK BLVRA ZC3H7A TBL1XR1 DHX30 POMP CACYBP GALE HTRA2 UBQLN4 CCDC6 GNAS ITGB1 PTP4A1 CPS1 EXOSC10 ALDH5A1 CCDC124 SELENOM TUFT1 BAG4 NTPCR ACTR3 DDX46 CMSS1 SART3 AP1G1 NOPCHAP1 AIMP2 SULT1A3 ELOF1 PSMA6 CCT8 AP3B1 MRPL30 NSMCE3 IARS2 TRIM41 PCNT POLG PSMB1 JUNB MYG1 RMDN1 SNRPF EIF3A GPN3 TRA2A URGCP TIMP2 MAP2K4 SAP30BP NAPG ZZZ3 NFU1 RPL36 TRIM33 CPNE1 CAPN1 PLXNB2 STX4 MRPS18A UBA2 SEPTIN8 ORC3 NDUFB3 ANP32A SP100 ARL1 DDA1 ITPR3 TIMM8A PDAP1 NRDE2 ANKFY1 POLE TELO2 SKIC8 BACH1 NDUFAF3 ACY1 ARL6IP4 ARHGAP18 CRYZL1 NDUFAB1 TRIM56 BUD23 POLR3F DCPS CLTB PGAM1 CNPY2 NHP2 AGMAT MLEC U2SURP KIAA2013 PPME1 EIF4B SNX15 ARHGAP5 POLR1D CD9 RBM22 RRP15 NLRP3 URI1 ENO1 IFRD2 CTSA RPS15 MDH2 PGLS RPA3 STX16 STX7 PQBP1 CLPP HNRNPL VBP1 RPL10A CAT ASF1A PLAUR RANBP6 ATXN10 EPS8 MAP1LC3B CMBL MCCC2 ARMC1 TRPS1 BROX GNAQ BUD31 API5 RAB11B AFAP1 LONP1 RPS3A RPSA RAB1B SGTA DDX42 ACO1 CCT3 ZNF143 CLU ADGRA3 PHB2 KARS1 USE1 PFKM MSRB2 FKBP4 OSBP NT5C3A PRKAG1 DLST CDR2L CSNK1D TATDN2 RABEP2 CAP2 NUP62 NFS1 POU2F1 EIF2B3 UNC13B TCOF1 GMEB1 CD68 LRFN4 RNGTT BAG3 PKNOX1 FKBP3 CCDC93 DIMT1 RCN1 GSK3B CNOT1 ZNF622 SCML2 RPS3 ATG2A LASP1 SNCA TKFC DNAAF5 CDKN2C KIF21A WASHC4 COX7A2L OXSR1 BSG ANAPC7 KRT2 GNL1 SDHA PNKD CALU DHRS4 PDPK1 ZPR1 MAPT SNRPD3 CDK5RAP2 RPL23A PSMB9 GLUD1 CAND1 RBM39 SETX H2AZ2 TXNDC17 PRPF19 KIF2A FLAD1 TMEM126A CAP1 DFFA PSMD14 HELLS HECTD3 PHGDH CTPS2 CD276 DHX9 GABARAPL2 FAM114A1 MON2 PSMB4 RPS8 MRPL38 MED28 RAB28 MRPL12 GBF1 HP1BP3 TNFAIP3 CHMP5 ATF6 ANXA3 HSP90AA1 WDR18 MIB1 C19orf25 NOL7 S100A16 ISY1 MRPL34 SASS6 MDC1 STMN1 PSMA3 BCKDHA SLC39A10 GPATCH11 PLIN3 DNAH10 CNOT12 WARS1 TUBA1A CD81 SRPRB NUMB GINS4 POLR2J HAUS8 SSNA1 NHEJ1 BTF3 IKBKG VPS33A ELAC2 TPBG POLD2 ANP32E AGL GNAI2 NFYB GPS1 SH2D4A STAG1 GSK3A MTFR1L LUC7L3 DAP WDR48 GINS2 OSTM1 PGM1 FOXRED1 PALM BCAS2 ASDURF DNAAF2 SYNJ1 CYB5A NR2C2 COMMD10 CSPP1 KTN1 SF3B6 KYNU AASDHPPT SERPINB1 DNPH1 HLA-C DSTN TPM4 POLR2I CKAP5 PRPS2 MRPL44 SLC29A1 PALM2AKAP2 ARMCX3 TMEM87B ZYX MADD DDOST COPS6 CEP250 TACC1 KAT6B ACTL6A BTF3L4 ASPH NARS1 TAOK1 OSGEP ATG9A UBAC2 RPL17 TOM1 ICOSLG MED20 TSEN54 MAP4 PFDN1 FAHD2A RPL7A MED18 UBA6 DDX28 UQCC2 AQR UQCRC1 RPS6 UBAP2 RBM7 GIT1 SGTB MITD1 SUCLG2 MIEN1 EBNA1BP2 AGPAT1 MED4 TIMMDC1 ATOX1 RBMX RPL21 ETFB BASP1 CCT4 INTS5 WBP4 SUCLG1 KPNA4 RPL10 EIF4G2 SAR1A NHSL1 PAPSS1 WDR36 RBM28 AP1M1 ERO1A NAP1L1 SCAF11 TNPO3 ZFYVE19 RAP1B MRPL39 USP14 ANKS3 PDCD4 ENY2 SURF4 ALDOC CHMP3 OSTF1 SUPT4H1 EIF3H CUX1 EXOC4 PSRC1 CDC26 RTEL1 H3-3A SEPTIN11 TNRC6A OXLD1 CRIM1 SPCS3 H2BC21 NCLN DNM2 RAB27A TNRC6B NR1H2 H2AC20 ATP5MF POLR3A CCT2 AMOTL1 KRT18 RFK COA7 TEFM RAB3A CIAO2B MED22 ARL2BP QTRT1 PLD3 RPLP2 PSMD3 TWF1 UBL4A ENDOG ECH1 ANKRD46 ANKRD17 C1orf87 ADSL YKT6 STX10 GEMIN7 PRPS1 CCDC185 VPS50 UTP18 MSH6 APMAP NAGK SMARCA5 HAUS7 TSC22D1 UBE2R2 TRIM3 UBQLN1 PIN1 EIF2AK2 UQCRQ C2orf76 ZNF207 TOMM40 ANKRD39 RAB14 C9orf40 TRAF2 OTUD5 PAPPA FH DNAJC24 TXN2 MCM2 RINT1 CPD RAB7A ANKRD13A TERF2IP PHRF1 SPART SNRNP70 RPS18 EXOC5 DAG1 PSME2 HDHD2 EIF3I SRP68 MCM4 BICC1 VDAC1 GALK1 GAPDH CHI3L1 PRKAB1 NIF3L1 CAVIN1 BLOC1S2 TAGLN2 METTL5 RPP38 AKAP1 PPP1R14B MTR MYL12A METTL25 TP53I3 PSMD7 RO60 PRAF2 RABGGTB TAF15 DNAJC11 RBM10 CHTF8 MIEF1 OAT DCTN2 EIF3E EPS15 SYNRG ATP2A2 NDUFA10 TNPO1 UBLCP1 AAMDC PPWD1 GNPAT RHOB LYSMD2 CD320 GPX4 S100A11 LSM2 MED9 MGST1 KCTD5 ARK2N SH3KBP1 HDDC3 EIF4A1 RPS14 GLT8D1 RAP1GDS1 CBARP IGBP1 SHKBP1 H4C9 NOP53 CAPRIN1 NUP205 SMAD2 RBBP4 UQCRH PGAM5 MRPL55 GLMP TRAFD1 PPP5C RARS1 NAA35 GEMIN2 SUN2 UNC13D ESAM NYAP1 SEC23B IGF2BP1 PUS7 SMC1A GATC JPT1 MTPN TXNDC5 GSN BCAR3 TROAP COG5 CKAP4 MCFD2 PPIB TTC19 TPD52L2 UBE2A ACBD6 TIPRL POLR2M CNPY4 POLDIP2 GCDH AKAP12 HFE RFXANK ALDH2 RPL27A TCF3 RPL39 NAA15 TTLL12 EEF1D GMFB NCBP1 HADHB PRKACA SMCHD1 ATP5PF UIMC1 BORCS6 CARD10 HNRNPUL2 IGFBP7 BIRC5 NFATC2IP SAMHD1 NCAPG2 SSRP1 NPM1 ANXA4 PRKCA REPS1 YWHAQ NSRP1 HDAC6 BABAM2 PRUNE2 ATP5PO AUH CWF19L1 APOOL RNF20 ESYT2 HMGA1 RTCA TIFA TLN1 YRDC ATP5F1A MDN1 SLC25A19 PITX1 EIF3M PACSIN2 CD83 RUVBL1 COPG1 PLXNA1 APOO PITHD1 TIMCC CHCHD2 RAB13 TMEM258 PBX1 ECHDC1 SNX17 CBX3 LNPEP SS18L1 RACK1 HDDC2 VAT1 GNPNAT1 CTNNBL1 TUBA1C MISP TMX2 TOMM22 ITPA PEG10 NSL1 TOP2B RIOK1 UBE2H RCC1 TRIAP1 NEGR1 ECE1 DIABLO CDA SH3BP5 SYNC E2F3 IARS1 RSRC2 FAM234B PAWR NDUFAF5 DTL CS PPA2 HEATR5A GSTZ1 RANBP9 HNMT PSMD11 DCUN1D5 FOXK2 PVR SET HPDL NCDN PROCR DNAJC8 LZTFL1 ECPAS PRPSAP2 CKMT1B RANGRF ADA UBE3A STAM PTPMT1 PRKCSH RAD54L2 GALNT7 CASC3 RPL13 CDKAL1 NIPSNAP1 U2AF2 UBE3C RDH13 MED29 BLVRB HIRIP3 MRPL37 B3GAT3 SERPINE2 CCT5 SNX8 RPS2 RIOX2 RHOG HEBP1 PRMT5 ANAPC13 ZBTB35 TSN GULP1 CCT6A ARID4B RAD23B POLR1G DAP3 NHLRC2 GOPC UBXN6 RPL27 NDUFB4 NIT1 ELL2 GNA11 VSIG10 IGF1R AFP EDF1 PHACTR4 CMC2 SLC25A22 EPRS1 PDCD10 ATP2B4 ESYT1 TOR1A EEF1A2 BET1L SLC25A13 PCBP2 ATP1A1 ZFR ACOT13 TMCO1 PNN HSPBP1 PDIA4 ADK UFC1 PGD NPLOC4 KGD4 ARMC10 CRTAP DHRS11 NDUFS5 NAA50 ANKRD54 RFC4 CAPN2 PODXL2 DDX6 MAPK14 PRRC2A RAVER1 TIPIN FKBP5 RUVBL2 SEPTIN7 LPIN3 CAST PCYT1A HARS1 PDIA5 UBAP1 CPSF2 OTUB1 NOL3 KIF2C PSMD12 CRTC1 SETD7 GOLGB1 PPP3R1 SNX5 IFITM3 PELP1 SKP1 NDRG1 MAPK1 CSNK2A2 UTP3 GLCCI1 MEPCE SLC39A6 PSPH SIGLEC11 ARPC3 LDHB TBCA SMC3 REEP3 FNBP1L MRPL47 USH2A CYRIB TXNDC12 MPG FTSJ1 UBA1 FOXJ3 TRAPPC13 ECT2 MAK16 ORC1 NBDY PTBP3 RAC1 SNAPIN UGP2 WDR7 SPATA33 GNAI3 LSS SEC62 ITIH2 PSCA RBM12 GGH RAB5C PCID2 DIS3 NDUFA6 ERC1 EXD2 MIX23 AKR1A1 RPL7L1 PPP6R3 PSMD1 PKN1 PA2G4 FXR1 LARS1 FBXO2 TFRC ITGA6 TTC1 GNB1 MEMO1 PSMB3 DNAH5 PSMD5 SLCO3A1 RNF40 CD63 BAZ2A SF3B2 ELAVL1 RPS11 CISD1 SKP2 ATP5F1D ZNRD2 GTF2H1 DARS1 RPL7 TARS2 TXLNA TPMT PTGES3 H2AC21 PPP1R12B SEPTIN10 CCDC137 LIN7C RPLP0 ATP5MK EXOSC8 KIF21B MAOB NNT SIL1 HSD17B4 VPS35 SMU1 BORCS7 RING1 GPER1 USF2 NDUFA9 PDLIM1 FADD SNRNP40 SEC31A NCR3LG1 SNTB2 EIF3B H2BC18 NDC80 PSAT1 PPIL1 ALCAM NIBAN2 RPL5 PFDN2 BID MRPL13 ANKRD49 EEF1A1 PPIL4 SCRN3 KIN ARPC4 OSMR CTBP1 CAPZA2 TRNT1 RALY OGFRL1 PCM1 MRPL45 RAE1 ENO3 CCDC12 GFUS PSMD2 PITRM1 TYMP SURF1 MGLL QRSL1 PMPCA SFN FDX1 ACAP2 OFD1 PES1 TCEAL1 RPS13 COL16A1 MTIF2 UBE2L3 UTP20 HACD3 GALNS FEN1 GPI ARHGEF11 SPATS2L CIAPIN1 TEX2 TACC2 NUP188 GADD45GIP1 COX7A2 MTARC1 CALD1 LDOC1 PABPC1 DCTD RAB8A GET3 NOC3L EXOC6B IDH1 UCK2 PSMA7 GLE1 ITM2B RAB5B GAGE4 CLUH PODXL DCBLD2 PSMB8 TAPBP CDV3 TIMM10 ARHGAP20 CENPT KXD1 GCN1 NUB1 MRPL19 ATP6AP2 SLC27A2 NCAPD2 ACAD9 EMC7 PLOD2 MTHFD1 LAMA5 AKAP13 TARS1 NAT10 RAB23 NDUFS2 LIX1L ME2 ACAT2 COA6 VAC14 ACAT1 CHMP4A ATP5MG MAPK3 RPS15A COX6B1 PRKAA1 LTN1 AKAP10 TKT DHCR24 TMED7 HGS FAU FUS RPS12 PPP1R12A HARS2 GOLGA1 HNRNPA1 CLIC4 IDH3G SLC9C2 EIF2S1 CCDC50 PBDC1 CFL2 SP1 PDP1 GCFC2 CHD1L ATP6V1A ACO2 SARS2 POR RPL35A H1-2 C1QBP SRSF5 ABCA3 C19orf33 BRD3 KIF23 TSG101 CDK11B MRPS7 UBE2S SVIP RSRC1 C15orf40 SCAF8 MTHFD2 OXCT1 ZDHHC5 SCAMP3 EHD1 PARP1 GSTP1 TAGLN3 PEX14 ILF3 LIMS1 SLC2A3 PTBP1 ATRX CAMK2D SYNGR2 PRDX3 LRPPRC DCPH1 SNRPB L1CAM GDI2 RPL32 CYB5B PIP4K2B CIC MRPL11 NUCB1 MYL6 PDE4DIP SRP54 PPP1R9B CETN2 CDC42EP2 TADA1 SWI5 GFM2 PIK3C3 KPNA1 CLTC CHCHD4 ADGRE5 SIX4 UTRN RBM34 LCLAT1 POLR2K TPD52 DDX5 ZNF830 GBA1 OGFOD2 NPTX1 ATP5F1C VPS25 PDCD6 PAFAH1B2 NHS MCAM B2M SCFD1 CRADD THOC5 BOLA1 RBM25 POLE3 FKBPL NASP MRPL48 HPSE NOB1 NCCRP1 IRAK4 MT-CO2 RPL22 MRPS21 ITGA5 ACP2 HSPB8 KIF13A BICD1 BCL10 KRT10 RHOF KRT15 ITCH GTF3C3 IRGQ MRPL15 CLINT1 IMPDH2 AKR1B1 CENPV AARSD1 KHDRBS1 MTIF3 TSSC4 CD44 DNPEP SQSTM1 LRRFIP1 PRDX4 CLIP2 NIP7 HLA-A CDC27 MAP2K7 TSC22D4 CDCA4 NOP2 EEF2 ARMC8 WDR91 MTERF4 ATP6V1C1 KRT77 LPCAT1 VDAC2 LAS1L ITGB5 TIMM9 PUS7L PEX1 RALA LRP8 ALDOA YEATS2 MRFAP1 AIFM1 KLC4 DHX15 CLIP1 TAF6 ANXA11 G6PD ANXA2 ANXA7 OGA MZT2A SMNDC1 MPRIP NDUFV1 NHERF2 RPS16 SPIN1 GKAP1 RPL14 TAF5 ATF7IP DNAJA2 MRPS26 LDHA CAB39 XIAP TRIM27 RPL13A RCN2 FBXO4 MRPS14 MTHFD1L SNAP23 HDAC3 CSE1L GTF3C5 XPO4 ANXA6 CPT2 DLAT ACADM PFAS SNRPG NDUFS3 NFYA H3C1 FAM133B SEMA3B SYNE1 FEZ2 SLC25A6 CSNK1E BAG5 TACSTD2 IPO4 STX18 RANBP1 EIF4A3 DDX56 MDH1 IFI16 NAPA DNAJC9 MRPL23 NDUFC2 NAP1L4 CFAP36 ZCCHC9 VTN STXBP1 UBE2Z PRDX2 EIF3L PYGL SERPINB5 MRPL3 STXBP3 AFG3L2 CYB5R3 MRPS18B CDC42EP4 PPP1CA CYC1 ILK HNRNPR TUFM RETSAT USP13 RANBP2 GTF3C1 RCC2 CDC42SE1 AHSA1 HADH IDH2 WDHD1 ABCD3 RSL24D1 NT5DC1 PRDX6 MED30 IRF2BP2 AVEN ETF1 CHMP7 DBI TFDP1 RNF123 ATP6V1F RPL6 RPL12 NPM3 ADISSP KIFC1 MRPS33 ASF1B AFTPH NNMT ACADSB UBXN7 TMTC3 RPN2 PMVK DDX18 SEPTIN9 NSMCE2 PUS1 TCERG1 EEF1B2 RBM14 PPIP5K2 H1-5 SRSF2 CD55 RPL11 MTRF1 EIF4EBP2 C1orf174 ACSL3 EWSR1 RSU1 EPN1 S100A6 SRBD1 GNAO1 DDX1 SKIC3 RTCB PAIP2 PREX2 PRSS21 DNAJC5 LAMC3 EEF1G VPS45 AKAP8L SZRD1 HSP90AB1 MPZL1 MTCH1 BABAM1 XRN2 LAP3 TIA1 SHOC2 SMG5 NENF UBAP2L NOC4L TRIM21 EMC6 CSNK2A1 DPP3 BST2 MRTO4 GSKIP RABIF OCIAD2 POLR3C TXNDC15 DUSP12 MTAP PURB NUFIP2 XPOT NPC2 PKM IQGAP1 EIF3F NMT1 ZGRF1 YME1L1 MOB4 H3-7 AGPS STRN CAD LYPLA1 PNP ETFA ERLIN2 PLS1 LTA4H TCP1 STX6 KLF5 OSBPL10 HAPSTR1 ACOT9 LIG3 DOHH SFXN1 ABCD1 BRD8 TPRN MCM5 RPE SNX2 SS18 MTO1 ASXL2 SCCPDH MRPS34 BIN1 PPP1R11 ZZEF1 ADAM15 HK1 EAPP FN3KRP SPDL1 RPL3 TRMT2A CPNE7 RPS9 ALDH16A1 PFN2 PSMB6 HACL2 ECHS1 TRMT5 SRPRA CKAP2L LMAN1 TASOR FCSK MTCH2 DPYSL2 RPL31 DDX21 GALNT2 CSPG4 GMPPB HSBP1 TARBP2 AKT1S1 NUDT3 TIMM13 ADPGK NUDT21 TRABD AHDC1 NME2 TPP2 IFT22 CTPS1 STX3 SOD1 HEATR5B RPL26 COMMD8 FAM53C CSTF2T BSDC1 CAPN7 COPS5 DYM XKR3 SERPINH1 MED26 GSTK1 GNB2 PPP2CB GTF3C4 NFIC COMMD9 CTNNB1 SSR4 KLC1 ECI1 DNAJC2 RBBP9 NUP210 NCKAP1 SLC12A7 CDK1 GOLGA2 SLC25A4 BAG1 FXR2 DNAJC10 PPP1CB EMC8 PSMD6 CALM3 TUBA4A DDX17 PHPT1 ME3 COG6 EIF4EBP1 RSBN1 LRPAP1 USP15 CWC22 CCN1 NUBP2 IPO5 GON7 GRPEL2 EI24 PSMD13 FKBP2 CLTA SBDS GMNN PHAX ECI2 FARSB ATP5F1B SACM1L CLNS1A MAN2B1 NUCKS1 UBE2C IMP4 SRA1 DDX31 TMED10 ARHGAP1 COIL SUN1 C11orf58 HDGFL2 NFKB1 NANS C12orf57 GTF2I DLG3 MED12 SAR1B ARPIN AMD1 TPM2 PGRMC1 GPRIN1 RPL4 VAMP3 SDR39U1 FIBP TJP1 PSMC3IP TUT1 MCM6 RPS5 PLEKHA7 CEP120 MRPS22 GGPS1 POLDIP3 GTF2E1 IGF2BP3 RPL23 RCOR1 UBE2V1 ENOPH1 DHX57 PSMC5 NHERF1 RAD51C RPL9 DBN1 OR5AC2 COQ6 DDX3X HLA-B GRHPR PFKP TALDO1 TNFRSF21 SH3BGRL3 ARFGEF1 HAUS1 PATJ RPS4X ANKRD16 RAB4A EPDR1 ABHD10 PIH1D1 ALDH1B1 SLC25A3 COG7 LIMK1 PFDN5 GCC1 BANF1 WDR25 ATAD2 HEXIM1 GMDS KRT81 STK26 PARVA IWS1 ARID1B RPL38 METTL1 SRI EIF4H SNRPD1 COMMD2 CCDC85C XRCC6 SMAP1 CTSD HPS6 GLRX5 RPL30 HNRNPA0 CENPB NIPSNAP2 FOLR1 DNAH1 LACTB2 CAMK2G MCM7 WDR73 SUMO4 SLC25A24 MACROH2A1 VRK1 IL18 NAA38 DNAJC3 COL18A1 MRPS23 OTULIN POGLUT1 PLP2 SCARB2 NXF1 KRI1 DYNC1I2 PAXX HNRNPLL UCHL3 PRIM2 KNL1 PRPF38B SND1 TSNAX FERMT2 OARD1 AKR1C3 PFDN4 TLK1 TPT1 RPL19 STIM1 MT1E FAM89B DDX39A FSCN1 ALDH7A1 CNBP CELF1 PTPRJ ACAA2 ASNSD1 BCLAF1 UBE4A METTL8 VPS37A RAB2A UBTD2 SEC24B PTGES2 UQCRC2 KIAA1143 NT5C PGK1 ABHD11 PEA15 HSPH1 SFPQ ERCC6L CBL STRAP GMPR2 GYS1 TCP11L1
